Paper: PMC12271207
Gene lists read by software from the paper's tables and supplementary files (Rummagene). Names were converted to human gene symbols, whatever the organism studied; row order is not kept.

Column: fmed-12-1616894.nxml-TABLE_1-Name
Genes (6): GAPDH, CCL5, MRC1, IL17A, CXCL3, IL10
